Paper: PMC6411098
Gene lists read by software from the paper's tables and supplementary files (Rummagene). Names were converted to human gene symbols, whatever the organism studied; row order is not kept.

Column: pcbi.1006832.s025.txt--Gene
Caption: driver mutations are associated with CA20 (FDR < 0.05; S10b Fig and S2 and **S8**)  Results of pan-cancer-wide linear regression analyses comparing CA20 score between driver mutated and wild-type samples for 33 genes (with driver mutations in at least 10 samples).Related to S10b Fig.(TXT)  Click here for additional data file
Genes (33): AKT1 BRAF CDKN2A CHEK2 CTNNB1 EGFR ERBB2 ERBB3 FBXW7 FGFR3 GNA11 GNAQ GNAS HRAS IDH1 IDH2 KIT KRAS MAPK1 MTOR NFE2L2 NRAS PIK3CA PPP2R1A PTEN RB1 RHOA SF3B1 SMAD4 SPOP TP53 U2AF1 VHL

Column: pcbi.1006832.s030.txt--Target
Caption: revealed 81 negatively correlated with CA20 (FDR < 0.05, Spearman’s correlation; Fig 6a and **S13 Table**)  Results of Spearman’s correlation analyses between CA20 scores and compound Area Under the dose-response Curve (AUC) across CTRP human cancer cell lines for 354 compounds.Related to Fig 6a and 6d.(TXT)  Click here for additional data file
Genes (120): ABCG2 ACAT1 AHR AKT1 ALK ARF1 ATM ATP5MGL AURKB BAX BCL2L10 BIRC5 BRAF BRDT CA9 CASP3 CERK CNR2 CPT1A CTSL CXCR2 DHFR DNM1 DNMT1 DOT1L DRD2 EGFR EHMT2 EP300 EZH2 F2R FAAH FLT3 FNTA GPER1 GPX4 GSK3B HDAC1 HDAC3 HDAC6 HDAC8 HMGCR HNF4A HSP90AA1 IDH1 IGF1R IKBKB IKBKE JAK2 KIF11 KLF5 KPNB1 MCL1 MDM2 MEN1 MET MGMT MTOR NAE1 NAMPT NCEH1 NR0B2 NR1D1 NR1H4 NR3C1 PDE5A PDK2 PIK3CB PIK3CD PIK3CG PKM PLAUR PLD2 PLK1 POLA1 PPID PRKDC PSMB5 PTGS2 PTK2 PTP4A3 RAD51 RARA RARB RARG RHOA RIPK1 RRM1 S1PR1 S1PR2 S1PR3 SIRT1 SIRT2 SLC5A1 SMO SPHK1 SRC SRD5A2 STAT3 STK33 SYK TACC3 TASP1 TERT TGFBR1 TOP1 TOP2A TP53 TRPC6 TRPV4 TTK TXN TYMS UBA1 UGCG USP14 VCP VDR WEE1 XPO1

Column: pcbi.1006832.s027.txt--Gene_symbol
Caption: list of centriole duplication factors (93 genes, including only 10 from the CA20 signature; **S10 Table**)  Manually curated list of centriole duplication factors.(TXT)  Click here for additional data file
Genes (93): AKAP9 AURKA AURKB BICD2 BIRC5 BRCA1 BRCA2 C2CD3 CCDC14 CCP110 CDK2 CDK4 CDK5RAP2 CDK6 CEP120 CEP131 CEP135 CEP152 CEP192 CEP295 CEP350 CEP43 CEP63 CEP72 CEP76 CEP78 CETN2 CETN3 CHEK1 CKAP2 CKAP2L CKAP5 CLASP1 CLASP2 CLIP1 CNTROB CPAP CTNNB1 DCTN1 DCTN2 DCTN5 DYNC1H1 DYNLRB1 DYNLT1 GTSE1 HAUS6 IQGAP1 KIAA0753 KIF11 KIF14 KIF22 KIF23 KIF24 KIF2A KIF2C KIF4B KIF5A KIF5B KLC1 MACF1 MAP2K2 MAP4 MAP7 MAP7D3 MAP9 MAPRE1 MARK4 MYB NDE1 NDRG1 NEDD1 NEK1 NEK2 NEK7 PCNT PIBF1 PLK1 PLK4 PTEN SASS6 SEPTIN9 SLAIN2 SPAG5 SPAST STIL TACC1 TBCE TP53 TTK TUBD1 TUBE1 TUBG1 WDR62

Column: pcbi.1006832.s032.txt--Gene
Caption: using linear regression analyses with cohort as additional covariate (S2 Table). The resultant coefficients (**S15 Table**)  Results of linear regression analyses comparing the expression of compounds’ target genes from Fig 6d and proliferation rates across TCGA primary tumour samples.Related to S16 Fig.(TXT)  Click here for additional data file
Genes (314): ABCB1 ABCB11 ABCG2 ABL1 ABL2 ACTB ACVR1B ACVR1C ADRA1A AKT1 AKT2 AKT3 ALK ALOX5 ANXA1 AOX1 APP AQP9 AR ASAH1 ATM ATP1A1 ATP1A2 ATP1A3 ATP1A4 ATP1B1 ATP1B2 ATP1B3 ATP1B4 ATP5F1A ATP5MGL AURKA AURKB AURKC BACE1 BAX BCL2 BCL2L1 BCL2L2 BCR BRAF BRD4 BTK CA12 CALM1 CALY CAMK2A CAMLG CASP3 CASP6 CASP7 CASP8 CCN2 CCNB1 CCND1 CCNE1 CCR5 CDA CDC25A CDC25B CDC25C CDK1 CDK2 CDK4 CDK5 CDK5R1 CDK7 CDK9 CHUK CLCN3 CMPK1 CNR2 CSF1 CSF1R CTSL CXCR2 CYP19A1 CYP2B6 CYP2C19 CYP2C8 CYP2E1 CYP3A4 CYP3A5 CYP3A7 CYP51A1 DDR1 DDR2 DHFR DHH DHX9 DNMT1 DRD1 DRD2 DRD3 DRD4 DYRK1A EBP EGF EGFR EHMT1 EHMT2 ELANE ENOX2 EP300 EPHA2 ERBB2 ERBB4 ERG ESR1 ESR2 ETV1 EWSR1 F2R FAAH FASN FGF1 FGF2 FGFR1 FGFR2 FGFR3 FKBP1A FLI1 FLT1 FLT3 FLT4 FNTA FNTB FOLR1 FPR1 FXYD2 FYN G6PD GPBAR1 GSK3A GSK3B HDAC1 HDAC10 HDAC11 HDAC2 HDAC3 HDAC4 HDAC5 HDAC6 HDAC7 HDAC8 HDAC9 HMGCR HRH1 HSPA1A HSPA1B HSPA1L HTR2A HTR2C IDO1 IGF1R IHH IKBKB IL1B INSR INSRR ITGB2 ITK JAK1 JAK2 JAK3 KAT2B KCNH2 KDR KIT KPNB1 KRR1 LCK LDHA LDHB LDHC LRRK2 LYN MAP2 MAP2K1 MAP2K2 MAP4 MAPK1 MAPK10 MAPK8 MAPK8IP1 MAPK9 MAPT MCL1 MDM2 MDM4 MET MMP14 MMP2 MST1R MTOR NAE1 NAMPT NOS2 NR0B1 NR1I2 NR3C1 NR3C2 NTRK1 PARP1 PARP2 PARP3 PDE5A PDE6G PDE6H PDGFB PDGFD PDGFRA PDGFRB PIK3CA PIK3CB PIK3CD PIK3CG PLA2G4A PLA2G4C PLA2G4D PLK1 PLK2 PLK3 PLK4 POLA1 POLB PPARA PPIA PPID PPIF PPP3CA PPP3CB PPP3CC PPP3R1 PPP3R2 PREP PRKCA PRKCB PRKCD PRKCE PRKCG PRKCI PRKCQ PRKCZ PRKDC PSMB1 PSMB5 PTCH1 PTGS2 PTP4A3 RAC1 RAF1 RARA RARB RARG RELA RET RHOA RIPK1 ROS1 RRM1 RRM2 S100A4 SCN4A SCN9A SENP2 SH2B3 SIRT1 SIRT2 SLC10A1 SLC23A1 SLC5A1 SLC7A11 SLCO1B1 SLCO1B3 SMO SPHK1 SRC STAT3 STAT5B STK33 SYK TEK TERT TGFBR1 TIAM1 TLR4 TNNC1 TOP1 TOP1MT TOP2A TOP2B TP53 TRIO TRPV1 TTK TUBA4A TUBB TUBB1 TXNRD1 TXNRD2 TYK2 TYMS UBA3 UGCG USP1 USP2 USP7 VCP VDAC1 VDAC2 WEE1 XPO1 YES1
